Source: Rummagene, which extracts columns of genes from supplementary tables. Genes are given as human symbols even where the study used another organism, and not in the table's order.

Genes (21): WNT5B BCL2 CXCR4 FGF2 GAPDH CASP3 PRDM1 HOXD13 MAP3K14 DDX4 BMPER FLT1 NBL1 FSTL1 DMC1 STRA8 WNT7A VDAC2 DAZL HOXB9 SPO11
Column: 13287_2025_4584_MOESM1_ESM.docx-2-Gene_Name

Paper: PMC12382137
